Paper: PMC12636993
Source: Rummagene, which extracts columns of genes from supplementary tables. Genes are given as human symbols even where the study used another organism, and not in the table's order.

Column: tvst-14-11-25_s002.pdf-0-UCSF500_Version_3_Gene_List
Genes (49): SOX2, JAK3, SMARCAL1, STAT3, FANCL, BEND2, PDPK1, DIS3L2, AXIN1, RIT1, POLD1, CHD5, FGFR1, CCND3, PTPRD, KLHL6, CDK8, TCF7L2, ASH2L, TNFAIP3, HSP90AB1, PRKAR1A, GNA14, GALNT12, MAP3K8, RUNX1T1, TYK2, MGA, NT5C2, MYOD1, IKZF2, XBP1, FOXA1, ERBB2, NIPBL, RASA1, SF3A1, EIF1AX, MSH6, HDAC4, PRKN, LUC7L2, ETV6, ALK, CYSLTR2, CRKL, ZRSR2, EMSY, ABCB11

Column: tvst-14-11-25_s002.pdf-0-Unnamed_0
Genes (48): PTPRK, GNAQ, CCNE1, AXIN2, SAMD9, CRLF2, ZFTA, KMT2A, ASXL1, GATA1, RNF43, FAT1, DAXX, ELANE, SMARCB1, LZTR1, PRKCA, CDKN1A, HEY1, ABCB4, PHF6, BIRC5, XPO1, RASA2, FOXL2, FGFR2, ERBB3, PAX3, STAT4, TEK, OGA, POLE, JAZF1, SF3B1, NKX2-1, MAP3K9, EWSR1, AMER1, U2AF1, HTRA1, TNFRSF14, NAV3, NTHL1, IKZF3, SOX9, MT-ND5, DNAJB1, CHEK1

Column: tvst-14-11-25_s002.pdf-0-Unnamed_1
Genes (47): IL6ST, ABL1, ERBB4, SAMD9L, NBN, NOTCH1, AXL, PTPRT, ELF3, FGFR3, CALR, CDKN1B, CSF1R, SH2B3, U2AF2, MAML2, PHOX2B, MAPK1, GATA2, FOXO1, MTOR, PAX5, NTRK1, HGF, KMT2B, ASXL2, SMARCE1, MGMT, CD274, YAP1, DCC, APC, SPEN, CHEK2, STAT6, TOP1, ROBO1, DNMT1, PRKDC, RB1, GNAS, FAT3, BLM, ID3, POLR2A, KAT6A, EZH1

Column: tvst-14-11-25_s002.pdf-0-Unnamed_2
Genes (48): CD79A, HIF1A, FBXW7, NTRK2, MAML3, AR, CDKN1C, PAX7, EP300, STK11, SPOP, PIK3CA, SMC1A, USP6, RBM10, YWHAE, RAC1, DDIT3, CIC, BAP1, MITF, FOXP1, BMPR1A, EZH2, SHH, ROS1, KMT2C, TOP2A, KBTBD4, ATF1, CSF3R, MUTYH, ABL2, PRPF40B, TERT, DNMT3A, CAMTA1, POT1, IL7R, ERCC2, NCOA2, FGFR4, SDHA, NOTCH2, MAX, GATA3, GPC3, IDH1

Column: tvst-14-11-25_s002.pdf-0-Unnamed_3
Genes (48): CTCF, SMC3, TP53, MAP2K1, EPCAM, RAD21, RPTOR, BRAF, ADGRA2, VEGFA, H3C2, DOT1L, GFI1, ZBTB20, FGF10, FOXR2, PPARG, MCL1, RECQL4, TENT5C, MLH1, SDHAF2, ATM, CDKN2A, SUFU, KMT2D, FH, PAX8, TET2, NTRK3, NCOA3, CLDN18, CARD11, DDR1, IDH2, ARAF, CD79B, ACVR1, SPRED1, NOTCH3, KDM5A, PRPF8, BARD1, PIK3CG, INHBA, ERG, SIN3A, MYB

Column: tvst-14-11-25_s002.pdf-0-Unnamed_4
Genes (48): VHL, INPP4B, DDR2, REL, FLCN, KNSTRN, TRAF3, NUP93, ARFRP1, GFI1B, FGF14, ATP6AP1, SDHB, PIK3R1, MYBL1, CDC42, MAP2K2, MDM2, TFE3, SPRY2, PBRM1, RAD50, BRCA1, MLH3, RRAGC, SMO, FRK, ERRFI1, H3C3, GREM1, BRINP3, CASP8, PPM1D, ZFHX3, CNOT3, SUZ12, NPM1, DROSHA, KDM5C, EPHA3, CDKN2B, CTNNA1, ACVR1B, IGF1R, SLIT2, NCOR1, BCL2, PTCH1

Column: tvst-14-11-25_s002.pdf-0-Unnamed_5
Genes (48): FANCA, IPMK, COL1A1, MAP2K4, FGF19, TRAF7, PTCH2, FLT1, TFEB, GRIN2A, NF1, HMGA2, ATP8B1, SYK, DDX31, EPHA5, NR4A3, KDM6A, AIP, MN1, PIK3R2, MYC, SPTA1, SDHC, BRCA2, FRS2, KRAS, RAD51, NSD2, CDC73, IGF2, GLI1, BCL2L1, DUSP2, ESR1, PPP2R1A, ARHGAP35, SNCAIP, CTNNB1, PDCD1LG2, SMAD2, NUTM1, MDM4, RRAS, ZFHX4, CASR, CDKN2C, RELA

Column: tvst-14-11-25_s002.pdf-0-Unnamed_6
Genes (48): ZFPM1, PTEN, NRAS, FANCC, PDGFB, EPHA7, KRIT1, KDR, FUBP1, RET, TBXT, TGFBR2, FGF23, COL2A1, DDX3X, CUL3, PPP6C, MYCL, GRM3, CCN6, CDH1, BCL2L2, RRAS2, CBFB, SDHD, GLI2, MED12, CEBPA, IGF2BP3, RAD51C, ESR2, SMAD3, DUSP4, PLAG1, AJUBA, HNF1A, OTX2, SOCS1, TSC1, SRC, MAP3K1, FLT3, BRD4, MPL, ATR, NF2, ARID1A, IRF4

Column: tvst-14-11-25_s002.pdf-0-Unnamed_7
Genes (48): GSK3B, EPHB1, EBF1, AKT1, ETNK1, IGF2R, HNRNPK, CHD1, MRE11, CRCT1, RAD51D, SRSF2, NFE2L2, MYCN, SMAD4, ARID1B, SOS1, PTPN1, PRDM1, NRG1, LARP4B, IRS2, KEAP1, FUS, CBL, CUX1, PAK1, TSC2, ZMYM3, ATRX, THADA, DDX41, CDK12, FLT4, PDGFRA, PLCB4, GLMN, RHEB, FGF3, MEF2B, BRIP1, MAP3K2, TBX3, FANCE, BCL6, SETBP1, WRN, RSPO2

Column: tvst-14-11-25_s002.pdf-0-Unnamed_8
Genes (48): IKBKE, EPHB4, BCOR, HOXB13, JAK1, AURKA, SETD2, PAK3, RSPO3, MYD88, LEF1, CHD2, MSH2, ELOC, ETS1, CCND1, BTG1, RAF1, PTPN11, SOS2, PREX2, H3-3A, FYN, SS18, PDGFRB, TMEM127, CREB1, MAP3K5, CXCR4, DICER1, SMARCA2, ZNF217, KIT, MEN1, FOS, NRIP1, EED, NFKBIA, FGF4, AKT2, CDK4, GNA11, FANCF, WT1, RHOA, TSHR, ARID2, PMS1

Column: tvst-14-11-25_s002.pdf-0-Unnamed_9
Genes (48): H3-3B, MET, KLF4, AURKB, RARA, GNA13, TMPRSS2, ZNF703, NFKBIE, DIS3, ETV3, PDK1, MYH9, TCF12, LRP1B, CCND2, RICTOR, FANCG, STAG2, JAK2, RUNX1, NSD1, CYLD, PTPRB, SOX10, FGF6, MSH3, GAB2, SF1, PALB2, PRKACA, SMARCA4, CDK6, FOSB, AKT3, CHD4, BCORL1, TTYH1, WWTR1, PMS2, EGFR, EPOR, MAP3K7, HRAS, CREBBP, BTK, IKZF1, ARID5B

Column: tvst-14-11-25_s002.pdf-1-UCSF500_Version_3_Structural_Rearrangement_List
Genes (7): TMPRSS2, NTRK2, ALK, MET, RET, CRLF2, FOSB

Column: tvst-14-11-25_s002.pdf-1-Unnamed_0
Genes (7): TP53, NTRK3, DDIT3, FOXO1, ATF1, ROS1, OGA

Column: tvst-14-11-25_s002.pdf-1-Unnamed_1
Genes (7): BEND2, MN1, NUTM1, DNAJB1, RSPO2, FOXR2, TTYH1

Column: tvst-14-11-25_s002.pdf-1-Unnamed_2
Genes (7): PAX8, FUS, RSPO3, USP6, MSH2, EGFR, BRAF

Column: tvst-14-11-25_s002.pdf-1-Unnamed_3
Genes (7): PDGFB, RUNX1, MYB, GFI1, ETV3, BRCA1, WWTR1

Column: tvst-14-11-25_s002.pdf-1-Unnamed_4
Genes (7): SNCAIP, MYBL1, YAP1, BRCA2, GFI1B, ETV6, PDGFRB

Column: tvst-14-11-25_s002.pdf-1-Unnamed_5
Genes (7): ZFTA, PLAG1, MYC, YWHAE, HTRA1, EWSR1, SS18

Column: tvst-14-11-25_s002.pdf-1-Unnamed_6
Genes (5): NCOA2, JAK2, PRKACA, FGFR1, STAT6

Column: tvst-14-11-25_s002.pdf-1-Unnamed_7
Genes (6): JAZF1, PRKCA, FGFR2, NR4A3, TERT, CBFB

Column: tvst-14-11-25_s002.pdf-1-Unnamed_9
Genes (6): TFE3, CIC, RAF1, NRG1, KMT2A, FGFR3

Column: tvst-14-11-25_s002.pdf-1-Unnamed_11
Genes (6): CLDN18, FOS, MAP3K8, TFEB, RELA, NTRK1
